Paper: PMC6929982
Gene lists read by software from the paper's tables and supplementary files (Rummagene). Names were converted to human gene symbols, whatever the organism studied; row order is not kept.

Column: thnov10p0856.nxml--Gene
Caption: In our patient cohort, somatic alterations were detected in 7**4**  NGS results and clinical significanceEGFRJAK3BRAFERG4FUSNTRK1ARROS1PIK3CAMYCALKAPCFGFR1
Genes (12): ALK, APC, AR, BRAF, EGFR, FGFR1, FUS, JAK3, MYC, NTRK1, PIK3CA, ROS1
